Source: Rummagene, which extracts columns of genes from supplementary tables. Genes are given as human symbols even where the study used another organism, and not in the table's order.

Genes (9): HSPD1, LONP1, CLPP, GAPDH, MAP1LC3B, MFN1, HSPE1, ATF5, MFN2
Column: 12967_2026_8869_MOESM9_ESM.docx-5-Antibody_clone

Paper: PMC13786615
